Paper: PMC10067095
Source: Rummagene, which extracts columns of genes from supplementary tables. Genes are given as human symbols even where the study used another organism, and not in the table's order.

Column: CAM4-12-7616-s002.xlsx-significant_correlations-Gene_name
Caption: 10−4 (Figure 5C). Among them, 18 pairs were derived from 12 upregulated proteins (Data **S10**)  Data S10  Click here for additional data file
Genes (8): LRG1, ORM1, FN1, C3, PSMA5, SERPINA1, PSMA4, PSMA7

Column: CAM4-12-7616-s002.xlsx-significant_correlations-Gene_name_1
Caption: 10−4 (Figure 5C). Among them, 18 pairs were derived from 12 upregulated proteins (Data **S10**)  Data S10  Click here for additional data file
Genes (6): PSMA5, OLFM4, LRG1, C3, SERPINA1, PSMA4

Column: CAM4-12-7616-s019.xlsx-20200921_reanalysis-Variables
Caption: TNM stage and ORM1, were significantly associated with shorter OS (p < 0.01) (Data **S6**)  Data S6  Click here for additional data file
Genes (5): FN1, LRG1, ORM1, C3, SERPINA1

Column: CAM4-12-7616-s021.xlsx-Cohort_1-Unnamed_1; CAM4-12-7616-s021.xlsx-Cohort_1_imputation-Unnamed_1
Caption: 162 proteins were successfully quantified in the individual samples from cohort 1 (Datas S2, **S3**)  Data S3  Click here for additional data file
Genes (162): TFRC, HABP2, SHOC2, PSMA5, C3, GSN, PARP1, PODXL, SAA2, SMARCA4, FGFBP1, FASLG, SFN, POSTN, PSMD10, FN1, EPHB2, LRG1, LMNA, WNT5A, IMP3, OLFM4, MMP2, STAT3, PTPN1, NAMPT, LYN, PSMA4, LGR4, SERPINA1, HDAC2, NMT1, VCP, HSPB1, PNN, FAT1, CTTN, ANXA2, ARHGDIA, GRN, DDX46, PSAT1, FABP5, MMP21, BAG1, NUCB2, RAB3D, STRAP, XRCC6, VIM, ACY1, BGN, HSPA2, KIT, CSF3, EEF2, ERBB3, BST2, HSPD1, NPM1, CYBRD1, ENG, TGFB1, IGF2, CIP2A, ORM1, SLC7A5, SPAG9, CACYBP, SLC11A2, CXCR2, MMP14, PSMA7, ANXA5, CLU, LAMC2, CDH1, XPO5, EFEMP2, LCP1, PXN, PRKDC, APAF1, PPBP, PTK2, AKAP9, CLDN1, GGCT, TXN, ATAD2, MTOR, SET, ACTR2, CSNK2A1, SNCG, LASP1, ACTR3, S100A4, SRSF7, GPI, S100A9, ILK, CTNNB1, DCLK1, GRB2, FDPS, ENO1, PRDX2, MYD88, CXCL8, SLC3A2, MST1R, BCAM, DSN1, B4GALT4, ANXA3, CAPN2, TSPAN8, EPHA2, MUC13, CUL4B, PLAU, SDC1, ERBB2, TRAP1, EP300, SLC2A1, ECM1, ANXA1, EZR, GAPDH, TIMP3, PKLR, PROM1, EPHA3, CDCA8, HPSE, STAT5A, PIK3R1, CDH17, C9, COL3A1, C5AR1, ICAM1, CLDN3, CAPS, ASL, LGALS3, S100A8, MSI2, CDK5, BSG, PIK3CB, FAS, ITGB1, RAB27B, CD34, PKM, LYAR, TAGLN, CEACAM8, DIAPH1

Column: CAM4-12-7616-s021.xlsx-Cohort_2-Unnamed_1; CAM4-12-7616-s021.xlsx-Cohort_2_imputation-Unnamed_1
Caption: 162 proteins were successfully quantified in the individual samples from cohort 1 (Datas S2, **S3**)  Data S3  Click here for additional data file
Genes (99): DDX46, CAPS, ECM1, COL3A1, FAT1, ANXA5, SLC11A2, VIM, CLU, LYN, LRG1, TRAP1, SLC7A5, PLAU, TFRC, CLDN3, PSMA4, CDH1, IMP3, SAA2, AKAP9, PARP1, LAMC2, MMP2, GGCT, PPBP, ASL, PODXL, VCP, HSPD1, SPAG9, PRDX2, CLDN1, STAT5A, FAS, PRKDC, HSPA2, LCP1, IGF2, FABP5, FASLG, STAT3, CD34, ITGB1, SERPINA1, PSMD10, ERBB2, MSI2, C3, NPM1, PSMA7, BCAM, SRSF7, EFEMP2, MMP14, POSTN, GSN, DSN1, LMNA, C9, PSMA5, ENG, ANXA1, GAPDH, PKM, SLC3A2, ENO1, S100A8, FN1, TGFB1, KIT, CDH17, PIK3R1, STRAP, CDCA8, TXN, ACY1, BGN, ICAM1, HABP2, GRN, HSPB1, OLFM4, CSF3, ACTR2, EZR, MYD88, S100A9, APAF1, PROM1, GPI, BST2, LGALS3, SNCG, BAG1, SDCBP, XPO5, ORM1, SFN

Column: CAM4-12-7616-s009.xlsx-Transition_list-Unnamed_1
Caption: the SRM‐based targeted proteomics study, 1344 target peptides representing 457 proteins were designed (Data **S2**)  Data S2  Click here for additional data file
Genes (456): PRDX2, PRNP, CUL1, FUBP1, SLC3A2, SPAG9, NAMPT, LYPD3, NEDD4, GAPDH, TYMP, TAGLN, TNFRSF10B, SLC16A1, KHDRBS1, TOP1, MTOR, CD44, LEPR, MMP9, FASLG, LAMA5, PIK3CB, EPHB2, CSE1L, LRG1, BMP7, HSPD1, NMT2, TFRC, KPNA2, HDGF, FRAT1, SLC6A8, PSMC6, DDX46, CRYAB, DDX6, SATB1, S100A8, HSPA9, PROM1, XRCC5, CLU, SDC1, BGN, EP300, CYB5R1, PSMA5, BAX, BAG1, DPEP1, TRIM28, TSPAN8, TPP1, MUC2, LCP1, TMPRSS4, TNN, GSN, TBXAS1, CTSV, HNRNPK, ACTN4, NRP2, CDH1, HNRNPM, EIF3A, S100A9, PNN, LDHA, LMNA, PTK7, IL11, HSPA2, CCT5, MME, PSMD10, CSF3, FGFBP1, CDK3, IGF1, ACY1, CYBRD1, TOMM34, MEMO1, CEACAM8, SEC11A, TRAF4, PTK2, TRAP1, CD276, FMNL3, FSCN1, YBX3, SDCBP, NOS2, SAA2, CSNK2A1, NMT1, HLA-E, CIP2A, EPCAM, MAPRE1, KRT20, HMGA2, SERPINE1, CUL4B, HMGA1, SLIT2, RAB27B, NOTCH1, WNT5B, FDPS, HABP2, TIMP1, FN1, ELANE, S100A11, APAF1, CDCP1, MKI67, LRPPRC, COL3A1, HDAC2, TNFRSF11B, ACTR2, ITGAV, DDX3X, ESM1, SLC1A5, CCT2, MEP1A, PKD1, FOLR1, SMC1A, ACTR3, C9, AKT1, CSNK2A2, EPHA1, PTMA, RPRD1B, IMP3, BST2, LCN2, IGF1R, ENAH, FABP5, AQP5, LYAR, MCM7, CXCL2, FGF18, HGF, SYMPK, CTNNB1, RAB3D, ITGB4, CEP55, HOXB7, MX1, NTRK2, EPHA2, PSME3, SLC11A2, FZD2, ITGA2, CXCR4, OLFM4, USP4, F2RL3, PLAUR, TACSTD2, ORM1, TNFSF13, HSP90AA1, MMP7, PTTG1IP, CHUK, MYD88, TNFRSF10A, EEF2, RAB11A, TPT1, PKP3, BMP4, HSPB1, NDRG1, ATAD2, SPP1, GRN, XRCC6, CNPY2, MMP21, RAB5A, CDH3, FGFR4, PSMA4, CD274, FAT1, MUC1, CAPN2, MMP14, KRT7, SLC7A5, ASAP1, CCN1, NRP1, FZD6, S100A10, PTBP1, CD82, HDAC1, TRAPPC9, FUT3, GRB2, CHD1L, TGFB1, ITGA5, RRM2, TNIK, ANTXR1, IL13RA2, ARHGDIA, PTGES2, XPO5, TIMP2, MUC6, AKT2, EPHA3, ANXA4, PSMA7, YTHDC2, ANXA2, HSPE1, EIF5A2, HSPA5, PXN, TESC, VCP, ANGPT1, GSK3B, LASP1, ATP5F1A, PTPN1, MUC4, TXN, CLDN4, SRSF7, SERPINA1, PIN1, EFEMP2, GSTP1, MUC5B, HUWE1, WNT5A, DPYSL3, LIF, PDGFRB, RHOC, SLC12A5, KIF2A, ANXA5, IGF2BP3, PSAT1, HLA-G, CLDN3, NEDD9, ZNF217, CCL20, GOLPH3, DERL1, S100P, PKM, IL13, IFITM1, SHOC2, LGR4, TIMP3, SRC, CD177, CTSB, TERF1, RPTOR, ATP2A2, FUT8, PRKDC, ALDH1A1, SRPX2, AKAP9, ERBB4, MDK, MST1R, JAG1, STMN1, RHOA, PARP1, WASF2, PPIL1, CTTN, KIT, DSN1, GPI, HMGB1, EPHB4, VIM, ERMP1, STAT3, SAA1, SUPT5H, SLC2A1, CA9, SERPINB5, PKD2, PAK4, SPON2, S100A4, ANGPTL2, PFDN4, UHRF1, DPP4, CD55, CEACAM1, C5AR1, HSPH1, DIAPH1, ENG, CXCL8, DCLK1, CTNND2, SLC16A3, CKB, MMP3, ANXA3, ENO1, STRAP, PTP4A2, ANXA1, FAM3C, FASN, BCAM, RARA, PTP4A1, GLUD1, EGFR, POSTN, ERBIN, EIF4H, LGALS3, SMARCA4, STC2, SNCG, AREG, IGF2BP2, EHMT2, FLT1, NUCB2, SFN, CDH17, VEGFC, DNAJB6, EIF3E, ELMO3, FAP, CLDN2, PELP1, CDK4, YBX1, IQGAP1, ASPN, PODXL, PIK3R1, GDF15, NME1, MET, ERBB2, CLDN1, CXCR2, STRA6, PKLR, ARMC8, FGFR2, GNL3, CAPS, CDH2, SET, MUC5AC, LGALS1, RAC1, ALCAM, CTSD, TSPO, ILK, CXCL16, STAT1, AXL, FAS, GGCT, PLA2G2A, ELAVL1, LYN, ECM1, KDM1A, ASL, CDC42, PLAU, RICTOR, MMP1, MMP25, MIF, C3, CEMIP, STAT5A, TGFB2, ANXA11, ERBB3, TGFBR2, HPSE, CDK5, CSNK1D, TOP2A, ITGB1, IGF2, CACYBP, CDCA8, RBM3, NPM1, PPP4C, APEX1, ITGA1, PPBP, SRPK2, LAMB3, ICAM1, MMP2, EZR, CD34, EIF4E, CLDN7, SPINK1, NAA10, RTKN, SPOCK1, MSI2, REG4, MYO6, METAP2, ANGPTL4, LAMC2, MUC13, FMNL2, PPP3CA, EPO, B4GALT4, BSG
